Gene lists read by software from the paper's tables and supplementary files (Rummagene). Names were converted to human gene symbols, whatever the organism studied; row order is not kept.

Genes (110): ACTA1 ACTB ADAM9 ADIPOR1 ALDH1A3 ARL2BP ATOH7 BBIP1 BBS5 BBS7 BBS9 C5AR2 CACNA2D4 CDH23 CERKL CFL2 CHD7 CHM CLN5 CNGB1 COL4A1 CRB1 CRYBB2 CRYGS CSPP1 CST3 CYP1B1 DMD DTHD1 EMD ERCC5 EYS EZR FKTN FRMD7 GALT GJB1 GNPTG GRN GSN GSTM1 HDAC6 HMCN1 HSF4 HYCC1 IFT172 IQCB1 JAG1 JAM3 KCNV2 KLC2 LCA5 LRAT LRMDA MAF MERTK MKKS MKS1 MLPH MT-ND4 MTTP MYOT NEK2 NPHP1 NRL NTF4 NXNL1 OPA3 OR2W3 PAX3 PDE6D PEX13 PEX3 PEX5 PEX5L PIKFYVE PNPLA6 PPT1 PRPF4 RAB27A RABGGTB RARB RAX RDH12 RLBP1 RP9 SAG SEC23A SGCG SHH SHOX SLC25A15 SLC4A11 SNRNP200 SRD5A3 TBC1D24 TCTN1 TCTN2 TCTN3 TGFBR2 TMEM114 TMEM98 TRNT1 TTR TULP1 TYRP1 VAX1 VSX2 WDPCP ZEB1
Column: MGG3-6-1053-s001.docx-0-ABCA4
Caption: panel (MyGenostics, Beijing China) was designed to capture 662 known genes (Supporting information Table **S1**)  Click here for additional data file

Genes (109): ADAMTS10 ADGRA3 ADGRV1 AGBL1 ALMS1 ARL3 ATP13A2 BBS1 BCOR BLOC1S6 BMP4 C12orf57 CAPN3 CDH3 CFB CHMP4B CLDN19 CLN3 CLN6 CNGB3 COL6A1 CPLANE1 CRX CRYBB3 CTC1 CTSF CX3CR1 CYP27A1 DMPK DTNBP1 EPG5 ERCC6 FAM161A FHL1 FKRP FLVCR1 FSCN2 GCNT2 GJB2 GP1BA GSTT1 HARS1 HCCS HESX1 HMGB3 HTRA1 IFT27 IRX5 KCTD7 KIF7 KIZ KLHL7 LCAT LRIT3 MAK MFN2 MPDZ MT-ND1 MT-ND3 MT-ND4L MVK NAA10 NEUROD1 NPHP3 NYX OLFM2 OPA1 OTX2 PAX6 PDE6G PEX14 PEX6 PHYH PIGL PITPNM3 POC1B PRCD PRPF6 RAB28 RAX2 RD3 RDH11 RDH5 RNASEH1 RPE65 SALL1 SELENON SIL1 SLC24A1 SLC24A5 SLC25A4 SLC6A5 SOD1 SREBF2 TBK1 TDRD7 TGFBI TGFBR1 TIMM8A TMEM126A TMX3 TRPM1 TUB UBIAD1 USH1G VCAN WDR19 YAP1 ZNF408
Column: MGG3-6-1053-s001.docx-0-ABCB6
Caption: panel (MyGenostics, Beijing China) was designed to capture 662 known genes (Supporting information Table **S1**)  Click here for additional data file

Genes (107): ADAMTS17 AGBL5 AIPL1 ALDH18A1 ANO5 ARL6 ATP1A3 BBS10 BEST1 C3 CAPN5 CDHR1 CFAP418 CFH CHN1 CLN8 CNGA1 CNGA3 CNNM4 COL6A2 CRYAA CRYGA CTDP1 CYP4V2 DHDDS DHX38 DNA2 DUX4 EPHA1 ERCC8 FBLN5 FOXC1 FRAS1 FREM2 FTL GDF3 GLI2 GPR143 GUCA1A HEXA HGSNAT HK1 HMX1 IARS2 IGBP1 ITGA2B KERA KMT2D LAMA2 LARGE1 LCT LRP5 MAN2B1 MFRP MPV17 MT-ND5 MTRFR MYH2 NAT2 NF1 NPHP4 OAT OPN1LW OPTC OPTN P3H2 PCARE PCDH15 PDE6H PEX16 PEX7 PITX2 PLG PLK4 POLG PRDM13 PRPF8 RAB3GAP1 RB1 RECQL4 RHO RIMS1 RNLS RPGR SALL2 SEMA4A SIX5 SLC26A4 SLC39A5 SLC45A2 SLC7A14 SORD STRA6 TBX1 TEAD1 TIMP3 TLR4 TLR6 TMEM138 TNNT1 TSPAN12 TUBA8 UCHL1 VHL VSX1 WDR36 ZNF423
Column: MGG3-6-1053-s001.docx-0-ABCC6
Caption: panel (MyGenostics, Beijing China) was designed to capture 662 known genes (Supporting information Table **S1**)  Click here for additional data file

Genes (109): ADAMTS18 AGK ANTXR1 APTX ARL13B ARMS2 ATP2C1 BBS12 BFSP1 C1QTNF5 C9 CACNA1A CACNA1F CASK CEP164 CFHR1 CHST6 CLRN1 CNOT9 COL18A1 COL2A1 COL6A3 CRYAB CRYGB CTNNA1 CYP51A1 DNAJC5 DRAM2 DRD5 DYSF EPHA2 ESR1 FBN1 FOXD3 FTO FZD4 GALK1 GDF6 GMPPB GPR179 GUCA1B HEXB HPS1 HPS5 HPS6 IDH3B IMPDH1 ITGA7 KIAA1549 KRT12 LGR4 LMX1B LOXHD1 LRPAP1 MANBA MFSD8 MRE11 MT-ND6 MYH7 MYO7A MYOC NBAS NF2 NR2E1 OCA2 OPN1MW P3H3 PANK2 PAX2 PCYT1A PDZD7 PEX19 PGK1 PITX3 POLG2 POMT2 POU3F4 PRIMPOL PRPH2 RAB3GAP2 RBP3 RGR ROBO3 RP1L1 RP2 RPGRIP1 SBF2 SGCA SIX6 SLC2A1 SLC9A6 SMS SNAI2 SOX10 SYNE1 TCAP TENM3 TINF2 TMEM216 TMEM67 TMEM70 TOPORS TTC21B TUBB3 UNC119 VIM WDR73 WRN ZNF469
Column: MGG3-6-1053-s001.docx-0-ABHD12
Caption: panel (MyGenostics, Beijing China) was designed to capture 662 known genes (Supporting information Table **S1**)  Click here for additional data file

Genes (108): ADAMTSL4 AGPS AP3B1 ASB10 ATF6 ATM ATXN10 BBS2 BFSP2 C2 CA4 CAV1 CC2D2A CCDC28B CEP250 CFHR3 CIB2 COL11A1 COL7A1 COL9A1 COL9A2 CRYBA1 CRYGC CTNND2 DCN DNM1L EFEMP1 ELP4 EMC1 ERBB3 EXOSC2 FBN2 FOXE3 FXN GFER GJA3 GJA8 GNAT1 GRK1 GUCY2D HFE HPS3 IDO1 IFNGR1 IFT140 IFT38 IMPG1 ITGB3 KIF11 KRT3 LIM2 LTBP2 LZTFL1 MAB21L2 MAPKAPK3 MIP MTHFR MYH9 NDP NECTIN1 NECTIN3 NHS NR2E3 OCRL OPN1MW2 P3H4 PDCD2 PDE6B PDE6C PEX1 PEX2 PGR PLA2G5 POMGNT1 PRKCG PRPF3 PRPF31 PRPS1 RAB7A RBP4 RGS9 ROM1 RPGRIP1L RS1 RYR1 SC5D SGCB SLC16A12 SLC33A1 SLITRK6 SOX2 SPG7 SPP2 SYNE2 TCF4 TFAP2A TK2 TMEM231 TPM2 TPP1 TRIM32 TTC8 TUBGCP4 TYR UNC45B VLDLR WFS1 ZNF513
Column: MGG3-6-1053-s001.docx-0-ACBD5
Caption: panel (MyGenostics, Beijing China) was designed to capture 662 known genes (Supporting information Table **S1**)  Click here for additional data file

Genes (108): ADAR AHI1 APOE ASRGL1 ATXN7 B3GLCT B9D1 BBS4 BLOC1S3 CABP4 CAV3 CEP290 CEP41 CEP78 CFAP410 CFI CISD2 CNBP COL11A2 COL8A2 CRYBA2 CRYBA4 CRYBB1 CRYGD CTSD DHCR7 DOCK9 ELOVL4 ERCC2 ERCC3 ERCC4 EYA1 FGFR3 FOXL2 FYCO1 GJA1 GNAT2 GNB3 GNPAT GRM6 GUSB HGF HPS4 IDUA IMPG2 INPP5E INVS ITM2B KIF21A LAMA1 LMNA LYST MAPT MC1R MCOLN1 MITF MTM1 MYO5A NEB NMNAT1 NOD2 NOG NR2F1 OFD1 OPN1SW PABPN1 PDE6A PEX10 PEX11B PEX12 PEX26 PHOX2A PLEKHA1 POMT1 PROM1 PRSS56 PXDN RAB18 RABGGTA RCBTB1 RGS9BP RP1 RRM2B SCO2 SDCCAG8 SDHA SGCD SLC16A2 SLC38A8 SMOC1 SPATA7 TACSTD2 TAT TBC1D20 TCOF1 TGFB3 TLR3 TMEM237 TPM3 TTLL5 TTN TTPA TUBGCP6 USH1C USH2A VPS13B WHRN ZNF644
Column: MGG3-6-1053-s001.docx-0-ACO2
Caption: panel (MyGenostics, Beijing China) was designed to capture 662 known genes (Supporting information Table **S1**)  Click here for additional data file

Paper: PMC6305634
